Paper: PMC12250265
Source: Rummagene, which extracts columns of genes from supplementary tables. Genes are given as human symbols even where the study used another organism, and not in the table's order.

Column: ijms-26-06103.nxml-Table_1-Target
Genes (8): AKT1, EGFR, HSP90AA1, LCK, PIK3CA, PIK3CD, PIK3R1, SRC
